Paper: PMC11459320
Source: Rummagene, which extracts columns of genes from supplementary tables. Genes are given as human symbols even where the study used another organism, and not in the table's order.

Column: lupus-11-2-s001.pdf-152-gene
Genes (6): ETS1, MYH9, CTCF, GAPDH, BCL2, CD83
